Paper: PMC8455523 (part 1 of 2)
Source: Rummagene, which extracts columns of genes from supplementary tables. Genes are given as human symbols even where the study used another organism, and not in the table's order.

Column: 41598_2021_98059_MOESM2_ESM.xlsx-Male_bias-Symbol
Caption: disease genes. The list used for FDA-approved drug targets can be found in the **Supplemental Dataset**  Supplementary Information 2
Genes (1339): OXCT2, PTGIR, CCL21, FCGR3A, DUSP1, ARL2BP, CBLC, CASQ1, PMAIP1, GMNN, LGI3, ERMN, SLC22A5, IGLON5, FAM20A, LMAN1L, PDK4, HES1, FOXS1, PAX8, ADAMTSL1, PLAC8, LGI1, HYAL4, SMTNL2, CLEC10A, THBS1, GZMH, SPACA6, TENT5B, C8orf88, TMEM45B, TNFSF9, TMPRSS5, HLA-DQB1, PRPH2, GPM6B, TCF21, KRT72, SLCO4A1, MUC3A, HRC, SLC35F1, GPR137B, ELF3, EIF2AK2, PLIN1, STARD10, MRC1, KCNK17, POPDC3, GM2A, XG, SYNPR, MAGEB17, ADAMTS8, SLC11A1, AQP4, CYP17A1, SPC24, AZGP1, PPP1R1B, CLDN11, NR4A2, COLEC11, LY6H, HOXD10, DHRS7C, GPER1, ACE2, NPIPB15, HSPA1B, AADAC, ARTN, VWA5A, TOGARAM2, CIMAP1C, CD2, APOL1, GRIN2C, DEPP1, FCGR1A, IL10, IGFBP6, MARCO, C1QTNF5, GGH, KCNJ18, SCGB3A1, FOLR2, GPR20, SMARCD3, PNLIPRP3, P3H2, DSP, SIX1, ZNF85, CCRL2, SPP1, CCR5, NPIPA5, PTPRJ, KLF5, EGR3, CD24, ANKRD55, C4A, IL33R, HAS2, PNPLA3, CD300LG, ITPKA, TNFRSF21, BCL2L2-PABPN1, VNN2, VTN, CASP12, TNNC1, SERPINE2, ADGRG3, RANBP3L, MEDAG, CCL22, IGFN1, FCGR2B, CORIN, CYP21A2, SLC5A4, ENTPD8, DDX11, ABCC6, FGL1, C19orf33, CIMAP1D, LSAMP, CRIP3, THBS4, KRT34, RASL10B, TUBB2B, PIWIL2, KLRB1, HBZ, FREM1, BMF, SPACDR, CD300C, CA9, P2RY12, AQP7, ADRA2A, RBP5, SCGB2A2, IGFBP3, KRT18, WNT16, FGA, NPC1L1, RIDA, LOC441239, TNFRSF19, CCL13, STMN2, C3, C16orf89, CKS2, WNT6, SLC27A2, FAM43B, HOXB8, TNC, PSTPIP2, DOCK4, SLC5A12, PRODH, MYEOV, TMC4, NKD2, LOC102724971, WFDC2, OMD, SH3GL3, CADPS2, NPY1R, FAIM2, ITLN1, PRDM6, SEL1L3, IL32, TGM2, PLPP4, BOLA2, IGF1, TLR4, OR2W3, ALPL, METTL27, CLEC4F, KCP, CLU, COL24A1, FGF18, CCL23, LILRA5, ACKR1, SP5, HOPX, CNR1, AMH, SLC16A6, TFCP2L1, LDB3, LRRC37A2, RUBCNL, SLC43A2, C12orf75, MXRA7, CAPN9, SLC9A3, WFDC1, IGSF21, TMEM26, SHC3, CD3E, CD52, SARDH, SAP30, SULT1A2, MAP3K7CL, XPNPEP2, TM4SF19, DAPK2, PEG10, DPP6, COL17A1, KRT5, ASPG, NBPF12, ZBTB16, PRDM1, SYNPO2L, SLC25A29, FGFBP2, RELN, THEM5, MSLN, CST6, IL24, PACSIN1, SLAMF6, LRFN5, CST7, AQP2, HS3ST3A1, GSTM1, CCL8, EPHB4, GJC3, PAH, BHLHE40, PHLDA2, CSF3R, ECEL1, ADGRL3, LRP1, NRIP3, ST6GAL2, RASL11B, TMEM200A, SLC6A1, SERINC2, PI16, FOSB, GNLY, NOD2, PANX2, RUNX3, PYURF, SFRP5, SNX22, IL12A, FCN1, HP, COL1A2, COCH, E2F8, IL2RB, MTHFD2, CA12, PCSK1, DDX43, TSHZ3, CTLA4, FADS2, NUPR2, EPAS1, HCAR3, MMP3, ACSBG1, PPARG, BHMT, NDRG4, ADAMTS18, THBD, IL34, CEACAM1, C4BPA, ADAM9, H2BC11, CADM3, RBP7, SCN7A, FYB2, HMGB2, MSC, INHBB, MRAP, MT1E, DKK1, HAUS1, PDE4C, NMUR1, PRAC1, MAT1A, MADCAM1, HPN, CCL4, IL7R, NOX4, POU3F1, GGTA1, STYXL2, GPRC5A, SLAMF8, EN1, HBA2, FGF9, RGS5, PNMT, SLC16A9, LIAT1, ANKRD1, TMEM221, PON3, CYP4B1, MAP1LC3B2, GRB14, HSD11B2, SCX, SLC7A5, NR4A3, CNFN, ANGPT2, IAPP, PROX1, MGST1, EXTL1, IL18, KCNG1, NUP58, SPRR4, KRT14, GTF2A1L, SFRP1, HS3ST2, EBF2, NBPF26, SCG2, PRSS2, WIPF3, LONRF3, CCL3, OASL, LIF, GPC6, CYTL1, ANLN, WNT4, SACK1D, SPATC1L, CISH, SH3RF2, CA3, ITGAL, ADCY1, ADH1C, GFI1, SFXN1, TNNI2, RSPO3, GCKR, C5orf46, ARHGEF35, IER3, C4B, NXPH4, ERRFI1, C16orf54, TMEM37, S100B, MSX2, LYZ, SERPINE1, ACACB, BTG2, EBI3, RHCG, ADGRB1, TRPC6, KDR, ABCC8, VEGFD, PSORS1C1, STEAP1, AARD, PNMA8A, BEX1, CRYBG2, TSPAN32, CTSK, FAM20C, DGAT2, FIBIN, TNFRSF12A, TFPI2, LRRN3, RTL3, CD7, SLC2A5, SMN1, NECTIN2, B4GALNT4, TSPAN11, GSTM4, CYP2C9, SCUBE1, CLPS, DIRAS3, SLC47A1, MIF, CCL14, SAA2, CTHRC1, ZNF177, CYP27A1, HPD, IFI27, MS4A4E, BDKRB1, MUC20, CPA1, NR2F6, CD38, PCSK2, HSPA1A, PCDH20, SPINT1, KCNN2, MT1F, NALF2, FLACC1, NRCAM, MYOC, ADGRB2, RPL22L1, TXNDC5, USP2, AGRP, RIMS4, TMEM132B, ETNPPL, ISLR2, SAMD5, EXOSC4, UGT1A10, ASTN2, EFEMP1, PLAUR, TBX1, B3GALT1, CCDC170, ARSI, APOC4, IFI44, KRT1, WNT10B, GZMB, MASP1, ZNF385B, WDR73, HLA-DOA, LMCD1, NOS1, AMY2A, PFKP, MT1X, ACE, HSPA6, MNDA, TPSD1, SLC39A14, FADS1, HPR, CXCL1, LHB, MAFB, ADAMTSL5, TNMD, ACTG2, ADCY3, ETV4, PLP1, GOLGA8M, CLIC6, COQ8A, C9orf152, CYP4F3, ALOX15B, CHGB, ENPP2, CABP1, SLC44A4, KCNJ11, APOBEC2, FBP2, CLDN1, NDNF, PTX3, MCM10, ESR1, PGR, IFI6, ADAMTS14, MYL7, GSTM5, HOXA11, H4C8, XIRP2, CEL, SLC30A2, MT1G, HLA-DQA1, CD1D, PYGM, EDIL3, CPB1, SAMD13, MEST, FCMR, NOG, GJD2, TMEM160, SPC25, MYL4, PIWIL4, ID4, VSTM1, AIM2, IL1A, CBLN1, BLNK, SLC26A9, ATP2C2, GDF10, KRT2, TPSAB1, PLA2G2A, TSTD1, COL1A1, PRUNE2, OSM, CCL18, NR1D1, CARD11, CXCL9, CH25H, ADAMTSL2, CLIC3, CALCA, ADAMTS4, SLC25A18, TMEM163, SLC22A31, ALB, LTBP2, LGR5, WFIKKN2, SIGLEC1, CPXM2, LYPD2, KLHL38, NTNG1, IGSF10, KLRF1, ITIH4, SLC30A3, TCEAL2, CHAD, HPGDS, PEBP4, DPYSL4, IRX3, LCN6, MIS18A, SPR, ELANE, C2CD4C, TMEM278, PCSK1N, EGFLAM, C1orf105, GFAP, SPX, KCNT2, TMEM252, P4HA1, SCGN, SLFN5, CLCNKA, CEBPA, PITPNM3, C1orf115, ADAM12, RAB26, GALNT17, UBE2C, SCG5, SPIB, MUCL1, HLA-DRB5, SSTR5, ALDH1A1, DEPTOR, ZDHHC11, TRMT9B, IFIT3, TNNT3, FPR1, CAPG, ITIH5, KRT13, H2AC20, ADAMTS3, CAPN6, SERPINB1, MFAP5, SLX1A, ARG1, IGF2, HPDL, KCNQ3, ACTA1, NLRP3, MAOB, GDPD2, NTM, GYG2, KLK1, LGALS9C, CBS, PIPOX, HPX, HBEGF, TINCR, PTGES, PRSS3, NPNT, AKR7A3, IL18RAP, FHL1, CYS1, MT3, FGFR4, KRT9, SPINK1, PM20D1, BMP7, ZP1, F2RL3, CCNP, DHFR, GBP1, KLRC1, KLHL6, C1QTNF9, PDK1, HMCN2, CYP27B1, TMT1B, WFDC12, VIT, PRKG2, IRX2, PMEL, ASGR1, TMEM119, INHA, CELA3A, IP6K3, AKAP3, SIGLEC14, CRIP1, ZGLP1, SLC19A2, SVEP1, DGCR6, SIT1, CD1A, PWWP3B, AREG, SOCS2, CXCL2, FXYD7, PAMR1, SLC51A, EDA2R, FBN2, GLP1R, MAPT, PRKAG3, SMOC2, POMC, TNFSF15, TREM2, SPRED3, IKZF3, STAB1, PTTG2, FHOD3, DERL3, TMEM236, CLEC4E, GPR183, ELN, CLEC1A, LGR6, ASRGL1, CYP2W1, GAL, H4C4, VAT1L, BCL6, C1R, ASB2, DSC3, STAC3, BATF, CST2, CALB2, CA6, CYP11A1, PRR15, KRT7, LILRA4, P2RY14, DIAPH3, NOS2, P2RX5, TNFRSF6B, MAP2, CPNE7, PDIA2, F13A1, NECTIN1, CILP, C1QTNF2, MT2A, DUSP5, MYL3, GPR3, ATP8B4, ASIP, JUP, CXCL3, RBKS, HSD11B1, BTNL9, LGALS2, GPR34, SLPI, FOSL1, CACNB2, CCL24, SOD2, HCAR1, SPINK8, KLK4, RSPO2, KRTAP5-1, ASPN, ZMYND15, STOX1, LIPT2, NFXL1, HBQ1, DIO2, WNT11, RAPSN, MS4A4A, HSPB1, CLDN2, CYP1B1, TMEM158, HK2, FAM89A, C1QL4, SLC22A3, MLXIPL, TENT5C, PENK, HBG1, THNSL2, MCOLN2, GAS6, OSGIN1, CHAC1, ERICH2, ADAMTS17, CEACAM19, MYOZ1, SRD5A3, PLVAP, MMP19, MOXD1, CTSW, C3AR1, ADA2, TNNT1, E2F1, TPPP3, ELOVL6, FASN, SFTPC, SLURP2, FTCD, GSTT2B, GTF2H2, DRD4, DGKB, EPSTI1, AFF3, UPB1, PCP4, S100P, MYH11, KRT4, PCOLCE2, HGF, GABBR2, IFIT1, RERGL, RSPO1, BCHE, TAT, CFAP119, CLEC12A, OAS1, MFAP4, ULBP2, ACTA2, LDLR, GSTA1, KIF19, VGLL2, CALHM6, CYP2S1, CNTFR, ZNF23, CRHBP, PPP1R1A, MRPL13, GPR68, IRF4, PDZK1, PPFIA4, PLIN5, FBXO32, ART3, KLRF2, GPAT2, CPLX3, LCN2, COLQ, JAK3, CD300LB, TMEM51, HTR1B, HSPA2, WT1, SGK1, LMOD2, CP, FABP3, CCDC163, SLN, CLEC5A, CIMAP1B, CHI3L2, C5AR2, PADI1, RAB44, MILR1, S100A8, DAPL1, CCR1, MAL, ENPEP, ACSM5, SSTR1, DNAAF11, CD1C, HOXD9, SLURP1, ABCC3, HAND2, DDC, LCN10, NIPAL4, NHLRC4, SAMD11, C2CD4A, OAS3, OSR1, ADM, LGALS12, COL21A1, DUSP10, PLA1A, AOX1, TTC39A, PTGS2, NMT2, MAP1LC3C, SFN, IRX6, SLC19A3, HLA-G, H2AC6, HBG2, CXCL8, NUSAP1, RTP5, RPL26L1, SLC1A3, ANKRD2, ENTPD3, BMPER, TGFBI, TBX5, PPP1R3C, RIPK4, HLA-DMB, CPA3, MS4A14, SLC2A1, HLA-DQB2, CELA3B, SLC16A12, MB, CITED1, L1CAM, SDC4, ACP5, CYP27C1, CFP, TPSG1, XRRA1, VCAM1, TP53INP2, OSBPL3, RSAD2, RNF128, CD36, CD22, THY1, PCP4L1, ECRG4, LEPR, LTK, SLC60A1, VSTM2L, PDZK1IP1, PLA2G1B, ANGPTL7, SCN3A, ATF3, UGT3A2, PRSS1, F5, RGL1, RAB38, ITGA10, RBM24, MYOT, P2RX1, COX6A2, KRT80, HOXC12, CDC20, CREB5, HMOX1, ADGRG2, PLTP, COX7B, KAZALD1, MERTK, LCK, PGF, ADAM23, PERM1, MYOM2, LNPK, SCGB1D2, ZDHHC11B, KRT16, WSCD2, AZU1, SH3BP4, KCNK3, NKG7, OLFM2, CHI3L1, SCAMP5, KCTD4, SLC25A41, FAM240C, POSTN, PAM, DEFB124, SERTAD4, NPY, THBS2, SERPINF2, LY6G6C, FABP4, LOC102724023, ALKAL2, STBD1, LRRC4, H2BC4, IHH, SYNC, NPTX2, SORT1, AMPH, FCN3, SLC38A4, SUSD5, SLC17A9, APOD, CES1, ATP10B, VNN1, MMRN1, PLPP2, PRG2, TAC1, ERFE, ITGBL1, RFX8, LETM2, PVRIG, HAS3, FLNC, CCN5, MYL2, S100A9, SBK3, CXCR6, RRAD, KAZN, FGG, SORCS1, SMPDL3A, CLEC2B, CCN2, NOMO3, FXYD4, SOCS1, LINGO1, ZP3, CCL5, MAL2, SNX10, FCER2, ACSM3, NFATC2, BCL2A1, SCGB2A1, ABRA, SLC6A14, HK3, CATSPERB, KLF15, TSPAN8, HMGCS2, POU3F3, TF, EAF2, VCAN, PIANP, PCDH7, ARG2, LRRN4CL, LOC102724159, RASD1, H1-2, REEP1, SIRAL2, FGF5, CETP, FST, MMP14, CDCA2, FCER1A, ALDH1A3, CECR2, H3C4, SEZ6L2, TNFRSF11B, NGEF, WNT2, DHRS9, SHISA2, PDGFRL, NPR3, SQLE, SLC45A4, RAB33A, DEXI, BAMBI, UNC93A, ENPP5, CPAMD8, PPP1R14C, DYNLT5, VSIG10L2, ARL4C, KLRC4, FEM1C, FBXL13, ERP27, HPSE2, JAM2, CLRN1, CAPN12, EEF1A2, TMEM130, STC2, LIPN, FRZB, HBA1, GPR162, GOLGA7B, MMP11, CTSG, G0S2, FNDC10, SLCO1B3, ACSM6, XCL2, ELOVL2, FNDC5, HRCT1, TNNT2, GNMT, SMOC1, FMO3, AQP3, FCGBP, MSR1, ADH4, IFITM10, SBSN, GSG1L, MGARP, CCL26, COL28A1, MYBPC1, HEY1, PI15, ERAP2, SYT8, LRCOL1, SLC7A4, TMIGD3, NKX2-3, FNDC1, CABCOCO1, PGM2L1, SPON1, ALDH1L2, GPR17, SMAD9, TTC36, CORO6, KRT19, ZG16, MLIP, S100A14, IQUB, CFD, GLI1, RAB40A, WNT7A, ANXA13, CSTA, KCTD14, IL1RN, PLA2G4D, MDFI, KRT6A, PLD6, CMA1, TNFRSF4, BEX5, IL1B, KCND2, PPP2R2C, SERHL2, CMPK2, SERPINF1, TSKS, TPSB2, FLVCR2, PI3, PTPRQ, MIA, SAA1, RAB7B, RARRES1, CRLF1, OLIG1, FAM25C, MYRF, IGFL1, POU2AF2, PKD1L2, DLK1, SHISA4, RBP4, DBNDD1, SLC18A2, CAVIN3, SST, TIPE3, IER5L, ANGPTL4, APOL4, GPD1, INS, CNKSR2, IL17B, FSBP, CRTAC1, FCN2, CPNE5, ZNF669, C1QL1, KIFC1, MXRA5, IGFBP2, ARHGDIG, COMP, HPGD, SIGLEC10, APOB, STK32A, TBC1D3, PKHD1L1, CLEC2A, GREB1, HHATL, TACSTD2, C6orf52, TNFRSF10D, NKD1, CXCR4, MAB21L1, CCER2, HERC5, WFDC10B, CXCL14, CCBE1, CX3CR1, GALNT12, SLC25A25, NICOL1, H2BC5, DHCR24, TXLNB, APOBEC3B, ASGR2, ARC, IL2RA, COL23A1, NRG4, OR2A7, PSAT1, LYPD3, VSIG8, CHRNE, GLDN, SGCG, GADD45G, DDIT4L, IGFL3, LAMC2, PTGFR, CD8A, TMPRSS11E, MARCHF10, CLEC4G, CCL11, GSC, CYP4F11, CMTM8, LAG3, PTP4A3, KCNIP2, CXCL10, MX1, HBD, NPPA, CD177, CHRDL2, STPG3, SLC1A1, CTSE, PIP, RASSF5, NGF, DES, PSCA, SMIM5, LY6K, CSF1, CLTCL1, TGFBR3L

Column: 41598_2021_98059_MOESM2_ESM.xlsx-Male_bias-Ensembl
Caption: disease genes. The list used for FDA-approved drug targets can be found in the **Supplemental Dataset**  Supplementary Information 2
Genes (1358): ENTPD8, SPRED3, CRHBP, CCN5, FCN3, TFCP2L1, IL2RB, ARL4C, LGI1, KRT2, WDR73, SIGLEC1, HES1, C16orf89, CES1, CEBPA, FCN1, DES, SH3RF2, MCM10, SLCO4A1, PDK4, TM4SF19, CLDN11, MAB21L1, THBS1, TPSB2, BEX1, FGF9, RELN, SERINC2, ENTPD3, TMEM37, ALB, ERRFI1, LILRA4, CSF1, SLC6A14, CH25H, TOGARAM2, PFKP, TENT5C, SLC25A29, SLC51A, SAA2, TMEM119, WNT2, COCH, CLEC2B, RIPK4, CST6, ALDH1A3, KDR, CLEC4F, TNFSF15, SFTPC, GSTM4, HAUS1, CYP2W1, PM20D1, PROX1, SLC16A9, NUP58, MAFB, NKD1, MLIP, IGF2, CD7, BCL2L2-PABPN1, ALKAL2, LIPN, TSPAN8, SYNPO2L, SLC18A2, SAMD11, KLRB1, NXPH4, WNT10B, PIANP, VCAN, IL1A, FGG, KAZALD1, GPM6B, ART3, KCNG1, SCAMP5, ITPKA, IFI27, NKG7, SACK1D, SPX, KLRC1, GGH, NKD2, CD52, LMCD1, LDB3, STMN2, FCN2, GJD2, CPA3, STARD10, PRPH2, CLIC6, PCDH7, COL21A1, C16orf54, EEF1A2, AKAP3, LY6G6C, CEACAM1, IKZF3, TNNT1, PRG2, ARL2BP, SPC24, IGSF10, ARG1, CALCA, SPACA6, EIF2AK2, PDZK1, C1QTNF9, NECTIN2, SLC25A18, SOCS2, CEACAM19, RBKS, SAMD5, PTP4A3, FCMR, KLRC4, RSPO2, GAL, TNNC1, CLIC3, IQUB, LRRC4, ZP1, TNNI2, KCNN2, CELA3A, NPIPA5, NPNT, CASQ1, FYB2, MERTK, TMEM158, CYP4F11, ITIH4, CLEC4E, TMT1B, NANOS1, CACNA1H, SLC30A2, SLC19A3, FST, SH3GL3, IRF4, MUC3A, BCL6, DYNLT5, AZU1, FBXL13, SMIM5, ADAM12, PI16, INS, GCKR, CXCL8, GSC, FCGBP, PAX8, CXCL1, MTHFD2, SPC25, TMEM236, JUP, IL10, ADAM23, PMAIP1, CHGB, HSPA1B, PLAUR, TSPAN11, TMEM45B, IFITM10, SPON1, CADM3, TXLNB, SOCS1, HAS3, SLN, KCNA5, POU3F3, TNFRSF12A, CAPN6, SCN3A, COL24A1, CIMAP1B, TNFSF9, JAK3, FNDC5, SLC22A5, TMPRSS11E, CXCL2, PITPNM3, RUBCNL, ERAP2, HBZ, IL12A, DDX43, CNR1, MSX2, TNC, FHOD3, MLXIPL, HBA1, NICOL1, DSP, HPGDS, NHLRC4, THNSL2, SLURP1, THBS4, ADM, EGFLAM, SLC9A3, HPD, F13A1, ADGRB2, C1QTNF5, CNTFR, HLA-DOA, HMGB2, NOS2, SLAMF6, TRMT9B, MYL3, RBP5, C8orf88, MFAP5, NTM, PSCA, HBEGF, CYP2C9, BOLA2, CATSPERB, IL17B, CD36, GGTA1, TGFBR3L, PDGFRL, UNC93A, NR4A3, EPSTI1, KLK1, LMAN1L, VNN1, ENPP2, IGFBP3, SDC4, ASIP, TMEM252, UPB1, APOL4, SPP1, PRSS3, PGF, RTL3, GLP1R, ACACB, KCP, CAPG, PI3, MARCO, GAS6, PCDH20, CCL23, PNPLA3, EPAS1, FCER2, NDRG4, MMRN1, COMP, BAMBI, FSBP, LOC441239, SBK3, CX3CR1, C19orf33, PRKAG3, PIPOX, CRIP1, SHISA2, SPIB, CLEC12A, DOCK4, SLC25A25, HSPB1, STAC3, DERL3, IL33R, SLC17A9, NRCAM, DKK1, C3, POU3F1, LCN10, MADCAM1, GNLY, HLA-DQB2, WFDC10B, WFDC1, GM2A, CRTAC1, GFAP, CCL24, COL1A2, KRT13, NRG4, MIA, HPDL, CBLN1, LONRF3, GTF2H2, KCND2, CCDC170, MARCHF10, CRIP3, SLC7A4, THBD, SIGLEC14, IGFBP6, CLEC2A, ZMYND15, RASL10B, TAT, GSTT2B, PCP4L1, IGFL1, CA12, CD1A, ABRA, FOXS1, DAPL1, PLA2G1B, COLEC11, IL2RA, P2RX1, SLC60A1, SUSD5, COX7B, FTCD, PCSK2, PPP1R14C, CPB1, GPR17, ERFE, SQLE, TF, CILP, DDX11, TBX1, CLCNKA, RPL26L1, ASTN2, CPA1, MT1F, ADCY3, CYTL1, CHRDL2, LOC102724159, ERICH2, IL34, HLA-DQA2, C12orf75, CLTCL1, KCNT2, H2AC20, CBLC, GPR137B, FHL1, PLIN1, CYP27B1, CIMAP1D, CD300LB, UBE2C, CCL13, PRDM1, ACSBG1, P4HA1, SORT1, MYL7, CST7, DNASE1L3, MDFI, HERC5, NMUR1, WIPF3, ID4, TCF21, PRR15, CTSG, PPP2R2C, HRCT1, OSM, LAG3, DGAT2, C17orf114, COL23A1, DNASE1L2, SCG2, LRRN3, ELOVL2, TXNDC5, ZP3, ADAMTSL5, P2RY14, HGF, SLC2A5, PDK1, IFIT3, BEX5, MYRF, GPR3, KLF15, OSR1, CELA3B, CADPS2, CD24, INHA, IER3, SST, GSTM5, TIPE3, GSTM1, SLC47A1, STEAP1, DPP6, CLEC10A, CD38, CFD, ADGRG2, ASRGL1, CSTA, KLF5, FOSL1, CYP27A1, SH3BP4, CPLX3, CPXM2, MMP11, HS3ST2, FABP3, SORCS1, PRAC1, MAL, NBPF12, CCBE1, DAPK2, CCL11, E2F1, PLPP2, CHAC1, APOBEC2, SLC26A9, CD300LG, ARHGEF35, GPR68, AQP2, ADAM9, CHAD, CCER2, S100A8, METTL27, SCGB2A2, C1QL4, XCL2, RERGL, ZNF23, MASP1, CNKSR2, PKHD1L1, MSR1, ANXA13, ST6GAL2, SPINT1, C1orf105, CXCL3, AQP7, GNMT, MYOC, FOLR2, ADAMTS8, ASB2, TENT5B, KRT7, MMP14, STK32A, CFAP119, MT1G, KCNJ11, CKS2, NGEF, ARTN, SMOC2, LYPD2, CYP4F3, ADAMTS17, SERPINF1, FXYD7, DUSP1, SIRAL2, CTSW, ENPEP, ZNF85, HEY1, NLRP3, TLR4, BMF, CST2, MEDAG, SERTAD4, ACSM6, CLRN1, POU2AF2, GTF2A1L, FADS1, MYOZ1, SYNPR, HLA-DMB, PIP, CCL18, MUCL1, ELANE, DUSP5, HPSE2, ASPG, FAM89A, AADAC, ITIH5, GPRC5A, L1CAM, CD1C, CCL14, PAH, BDKRB1, CLEC5A, SCGB1D2, HTR1B, CCL22, CA6, ADAMTSL1, RGL1, SERHL2, GPR162, ANKRD1, ACTA2, CMA1, DSC3, TNFRSF19, B4GALNT4, WFDC12, GJC3, CLDN2, ADH1C, HLA-G, PLP1, TNFRSF6B, HOXB8, TACSTD2, IGF1, CP, HK2, PTGFR, IRX2, MIF, MIS18A, TREM2, EDA2R, SPACDR, CAPN9, IL32, ESR1, ALDH1L2, PLA2G2A, MUC20, CCL5, RAB40A, BMPER, C1R, IP6K3, G0S2, NUSAP1, ETV4, FGA, LEPR, MYEOV, ITGAL, DEXI, KCNQ3, SERPINE1, FCGR1A, C1orf115, IL18, FPR1, PON3, LY6K, C4B, TMEM132B, H2BC11, DIRAS3, ERMN, USP2, SLC22A31, PKD1L2, CA3, TINCR, FABP4, SIGLEC10, RANBP3L, NFATC2, TRPC6, HBQ1, CTNNA3, FNDC1, ASPNAT, CLPS, FGFR4, ARG2, LCN2, LRCOL1, H4C4, PTPRJ, CPNE7, ANGPT2, KRT4, ARHGDIG, SLC19A2, EGR3, SEZ6L2, ANGPTL7, SFRP5, IFI6, SCGB3A1, MT3, RFX8, IER5L, FBN2, PTGES, NR2F6, H1-2, RBP7, PENK, CTSK, HAS2, MYBPC1, SMTNL2, TMEM221, RIDA, MMP3, MOXD1, TMA7B, EN1, LTK, PPP1R1B, FXYD4, ACSM3, PSTPIP2, STAB1, SCX, ITLN1, MT2A, MRAP, H2BC4, NMNAT2, WNT4, HSPA2, CORO6, CAPN12, SLAMF8, C6orf52, HSPA6, ATP10B, SERPINA5, GABBR2, CHI3L2, FLACC1, TBX5, RSPO1, HOXC12, CFP, GRIN2C, PSAT1, ASGR2, SLURP2, SSTR1, RBP4, AREG, H2BC5, ATP2C2, SERPINB1, HCAR1, KCNIP2, TTC39A, KCTD4, ST6GALNAC1, NPY, LGI3, SMPDL3A, VAT1L, ZNF385B, IGFBP2, PEG10, PRODH, TNNT3, NR4A2, APOC4, KRT80, KLHL38, CD2, COL1A1, DIAPH3, JAM2, VSTM2L, RARRES1, FBXO32, ENPP5, TMEM200A, CCDC163, PRDM6, APOB, DBNDD1, DDIT4L, CCL3, NRIP3, GPAT2, MXRA7, E2F8, CYP27C1, ZDHHC11B, CTHRC1, NPR3, GALNT17, HAND2, ECEL1, CYS1, C2CD4A, KRT6A, KRT72, ACP5, BLNK, MFAP4, WNT7A, RHCG, TSTD1, TMEM130, PRKG2, CXCL14, CDCA2, SPATC1L, SLC7A5, CETP, ERP27, FAM20A, RAB7B, IGFL3, HPX, NOG, PLPP4, KLRF1, RIMS4, SEL1L3, EAF2, SLFN5, RPL22L1, GALNT12, FAM25C, HS3ST3A1, LAMC2, LRRN4CL, ADH4, CXCR6, MGST1, MX1, HBG2, LRFN5, RBM24, OMD, LOC102724023, THY1, SP5, TNFRSF4, C1QL1, SLC27A2, LGALS2, ADRA2A, NGF, LINGO1, LILRA5, OXCT2, FAIM2, SGCG, MAL2, FMO3, GRB14, SLC1A1, HOXA11, SLC38A4, TMEM51, IAPP, CYP11A1, GPR34, RSAD2, SIX1, SFRP1, FIBIN, GSG1L, COL28A1, PADI1, AFF3, SPR, OAS1, LDLR, GYG2, RGS5, PTX3, LIAT1, HCAR3, IL24, TMPRSS5, CD3E, PTTG2, SCUBE1, MS4A4A, S100A14, HMGCS2, MEST, NOD2, PNMT, ARSI, SLC45A4, HP, TSKS, PLVAP, SCGN, SLC1A3, IL1RN, ADGRB1, HK3, WFDC2, VIT, ZNF177, ACTA1, LGR5, SPINK1, DNAAF11, CECR2, S100B, ELOVL6, CRYBG2, LNPK, TAC1, ABCC8, EPHB4, TUBB2B, ANKRD2, PPP1R3C, RASL11B, C4BPA, KRT14, COX6A2, MMP19, BCL2A1, TNFRSF10D, GSTA1, FGFBP2, NIPAL4, CXCL9, SERPINE2, IL1B, KCTD14, TPSAB1, PSORS1C1, NBPF26, CSF3R, TPPP3, SPRR4, PRSS2, FLVCR2, CALB2, IHH, DEFB124, IFIT1, TNMD, CIMAP1C, IL7R, TMEM160, DIO2, CCRL2, PCOLCE2, HRC, HOXD9, SAP30, C9orf152, PLD6, ZGLP1, EBI3, FBP2, LCN6, HBD, SLX1A, WFIKKN2, ZBTB16, AMH, WNT11, TMEM278, CCL8, GZMB, SLC6A1, CCNP, HHATL, HYAL4, CLEC1A, PPFIA4, FGL1, REEP1, CISH, NECTIN1, THBS2, GBP1, PLA2G4D, COLQ, GPD1, RAB33A, ADAMTS18, CYP4B1, SAMD13, LGR6, CD1D, MYOM2, RAB44, CPNE5, PGM2L1, CD177, LMOD2, VTN, ABCC6, TGM2, MB, P2RX5, LHB, NALF2, RTP5, MXRA5, FCER1A, VWA5A, CMTM8, KLRF2, PGR, OR2W3, SERPINA3, AIM2, ACTG2, AOX1, HSD11B2, SHISA4, MRC1, P2RY12, SNAP25, SHC3, VNN2, TGFBI, EDIL3, TNFRSF11B, STYXL2, LSAMP, CTSE, PMEL, MAPT, SIT1, ECRG4, CLEC4G, SFN, LIPT2, GLDN, HSD11B1, NPC1L1, PLTP, ADAMTSL2, SMAD9, PCSK1, KIF19, OSGIN1, CABCOCO1, MT1E, FNDC10, WNT16, CYP2S1, ANLN, HLA-DQB1, CA9, HOPX, CITED1, ATP8B4, TCEAL2, FCGR2B, LYPD3, CACNB2, INHBB, LGALS9C, HPN, DRD4, CHRNE, EFEMP1, PWWP3B, CCL26, CYP17A1, XPNPEP2, BMP7, PERM1, PPP1R1A, CALHM6, KCNAB2, KCNA4, KRT19, RRAD, SYNC, SLC5A4, PRUNE2, OASL, KCNK3, NDNF, CYP21A2, XG, MYH11, NAGS, POMC, C5orf46, AARD, SAA1, CCL21, WSCD2, DHRS9, MRPL13, CBS, PLAC8, TPSD1, POSTN, TNNT2, ZDHHC11, SSTR5, ARC, ATF3, MCOLN2, FCGR3A, SERPINA1, SCGB2A1, CRLF1, WT1, FRZB, ZG16, DPYSL4, LTBP2, TP53INP2, TMEM26, PLA1A, DGCR6, KIFC1, CLDN1, CDC20, RSPO3, FREM1, KAZN, TSHZ3, EXTL1, PACSIN1, EBF2, PRSS1, PLIN5, ZNF669, CD22, HLA-DRB5, AKR7A3, NUPR2, PANX2, VSTM1, RAB38, HLA-DQA1, PPARG, MAOB, GPER1, SULT1A2, SBSN, FOSB, CCR1, KLHL6, ALPL, BCHE, ANKRD55, ADAMTS3, NOX4, PCP4, SMN2, PIWIL4, SLC11A1, TSPAN32, TBC1D3L, PAM, MNDA, NTNG1, CD8A, CMPK2, OAS3, HMCN2, TMEM163, STOX1, DYNAP, SLC39A14, DHCR24, SPINK8, RNF128, SLC22A3, ACSM5, SGK1, C5AR2, WNT6, SERPINF2, MSC, BATF, LMNA, SLPI, CACNA1I, SLC44A4, MS4A14, MT1X, AQP4, PCSK1N, IL18RAP, CXCR4, APOD, PDZK1IP1, PNLIPRP3, IGLON5, CABP1, CAVIN3, IGFN1, FAM43B, BTG2, RAB26, ADCY1, ASPN, AMY2A, S100A9, TFPI2, LOC102724428, STC2, PEBP4, SLC30A3, PAMR1, FAM20C, CHI3L1, GFI1, ACKR1, LGALS12, VSIG10L2, GDPD2, STPG3, PTGIR, F2RL3, SLC5A12, PYGM, C2CD4C, PTPRQ, IGSF21, NPTX2, F5, BTNL9, OLFM2, ULBP2, OLIG1, DUSP10, CCR5, MILR1, KRT5, APOBEC3B, DDC, UGT3A2, SYT8, RNASE2, SLC2A1, GDF10, ELN, SNX10, PVRIG, SLC25A41, CARD11, KCNJ18, ALDH1A1, KRT1, UGT1A10, IRX6, PHLDA2, DEPTOR, SVEP1, XIRP2, GPR20, GLI1, CD300C, MYOT, ISLR2, OR2A7, CLU, SFXN1, KRT16, KRT18, LCK, H3C4, THEM5, VGLL2, SCG5, PIWIL2, KRT34, RUNX3, ALOX15B, FGF5, S100P, CCL4, SLC43A2, DGKB, RASSF5, LY6H, CNFN, RAPSN, C4A, SLCO1B3, OSBPL3, DLK1, SMOC1, KRT9, C1QTNF2, TPSG1, MAP2, HPGD, GADD45G, SCN7A, ITGBL1, SNX22, VCAM1, MAGEB17, SAXO3, LRRC37A2, POPDC3, DEPP1, MAP1LC3C, SRD5A3, AQP3, MS4A4E, NOMO3, MAP1LC3B2, B3GALT1, PI15, ADGRG3, TMIGD3, KRTAP5-1, TMC4, ADA2, GZMH, NKX2-3, KCNK17, BHLHE40, MYL4, GPC6, SARDH, RASD1, MSLN, ELF3, MAT1A, NFXL1, PYURF, FGF18, GPR183, ACE, DHFR, IRX3, TTC36, H2AC6, LETM2, CORIN, AMPH, LIF, TNFRSF21, CCN2, ACE2, MYL2, CEL, SLC35F1, STBD1, CXCL10, PNMA8A, NPIPB15, HOXD10, ITGA10, BHMT, FASN, HSPA1A, GREB1, HBG1, ADGRL3, SLC16A6, PDE4C, HMOX1, H4C8, VEGFD, ADAMTS14, APOL1, FADS2, XRRA1, ANGPTL4, ETNPPL, IFI44, GOLGA8M, GOLGA7B, HBA2, NR1D1, GMNN, LYZ, C3AR1, CPAMD8, ABCC3, MAP3K7CL, KLK4, NPPA, FAM240C, CTLA4, FEM1C, DHRS7C, COL17A1, MGARP, PTGS2, NPY1R, HPR, SLC16A12, PDIA2, AGRP, VSIG8, AZGP1, P3H2, LRP1, CREB5, SMARCD3, ADAMTS4, CYP1B1, FLNC, ASGR1, EXOSC4
